Paper: PMC4039374
Gene lists read by software from the paper's tables and supplementary files (Rummagene). Names were converted to human gene symbols, whatever the organism studied; row order is not kept.

Column: msb201360-s1.pdf-6-SWE1
Caption: Supplementary InformationSupplementary Figures 1–4 and Supplementary Tables 1–6
Genes (20): AVL9 CDH1 COX10 EXO1 FOSL2 KRIT1 LTV1 MRPL10 MRPL15 MRPL37 MRPL51 MRPS28 MRPS35 MSR1 PIF1 SEPTIN9 SERPINH1 SPATA32 SUPV3L1 UQCR11
